Paper: PMC2999816
Gene lists read by software from the paper's tables and supplementary files (Rummagene). Names were converted to human gene symbols, whatever the organism studied; row order is not kept.

Column: v1.xml-Table_4-Genes
Genes (5): CLOCK, OPRM1, GABBR1, OPRD1, GABBR2
